Source: Rummagene, which extracts columns of genes from supplementary tables. Genes are given as human symbols even where the study used another organism, and not in the table's order.

Genes (17): EREG CCN2 FOS AREG TEAD1 JUNB CCN1 DUSP5 LAMA5 PLAUR HBEGF DUSP1 ANXA1 JUN LATS2 EPHA2 ANKRD1
Column: can-21-0933_supplementary_tables_s1-s3_suppst1-3.xlsx-S3-Gene_Symbol
Caption: Click here for additional data file

Paper: PMC9381095
